Source: Rummagene, which extracts columns of genes from supplementary tables. Genes are given as human symbols even where the study used another organism, and not in the table's order.

Genes (39): EGFR, ARID1B, AKT2, HLA-C, APLNR, APC, PTEN, HLA-B, FGFR2, FGFR3, TP53, CDKN2A, NTRK1, ASXL1, B2M, BRAF, AKT1, AR, AKT3, HLA-A, ALK, AURKA, ATM, ARAF, RET, TSC1, RB1, BRCA2, ARID1A, AXL, RAF1, BRCA1, BCL2, ATR, ROS1, AMER1, CDKN2B, TERT, ARID2
Column: 41586_2025_8721_MOESM6_ESM.xlsx-Targeted_Seq_-_Genes-Cancer_CORE_genes_covered_for_all_coding_exons

Genes (25): CCNE1, CCND1, CDK2, CD274, BRAF, CDK12, ATRX, CIITA, CTNNB1, CDK6, CDK4, CDKN1B, BRCA1, CD58, BLM, CCND2, CDKN2B, BRCA2, CDKN2A, CDKN1A, CCND3, BAP1, B2M, EGFR, CBL
Column: 41586_2025_8721_MOESM6_ESM.xlsx-Targeted_Seq_-_Genes-Unnamed_1

Genes (27): DAXX, EP300, CTCF, DNMT3A, ESR1, ETV6, EZH2, HLA-B, FGFR2, HGF, FGFR4, CREBBP, CIITA, EPHA3, CTNNB1, FGFR3, ERG, FGFR1, CHEK2, ERBB2, FGF19, CDKN2B, CDKN2A, HLA-A, DICER1, CDKN1B, EGFR
Column: 41586_2025_8721_MOESM6_ESM.xlsx-Targeted_Seq_-_Genes-Unnamed_2

Genes (29): FBXW7, KRAS, GNA11, FAS, MDM2, ETV6, MET, FGFR4, EZH2, JAK3, JUN, FGFR2, FGFR3, ERG, IGF1R, JAK1, ERBB3, MCL1, FGFR1, GATA3, KIT, ERBB4, NFE2L2, GNAQ, JAK2, MLH1, HLA-C, MYC, ESR1
Column: 41586_2025_8721_MOESM6_ESM.xlsx-Targeted_Seq_-_Genes-Unnamed_3

Genes (29): IDH2, NOTCH2, RAF1, RET, JAK2, H3-3B, NOTCH3, PTEN, HNF1A, HLA-C, NOTCH4, H3-3A, PIK3CB, PDGFRB, PALB2, NTRK1, H3C14, NOTCH1, PDCD1LG2, H3C2, JAK1, RB1, PDGFRA, GNAS, HRAS, IDH1, H3C3, HLA-A, HLA-B
Column: 41586_2025_8721_MOESM6_ESM.xlsx-Targeted_Seq_-_Genes-Unnamed_4

Genes (26): YAP1, SOCS1, JUN, KRAS, SRC, MEN1, MED12, JAK3, VHL, STAT3, MAP2K4, KIT, SYK, TSC1, MAP2K2, KDR, KLF4, TP53, SMAD4, MAP3K1, MAX, KMT2A, TERT, MAPK1, TSC2, MAP2K1
Column: 41586_2025_8721_MOESM6_ESM.xlsx-Targeted_Seq_-_Genes-Unnamed_5

Genes (15): NFE2L2, MSH6, MTOR, NBN, MSH2, NF2, MYB, MET, NOTCH2, NOTCH1, MYCN, MYC, NF1, MLH1, MUTYH
Column: 41586_2025_8721_MOESM6_ESM.xlsx-Targeted_Seq_-_Genes-Unnamed_6

Genes (15): NRAS, NOTCH4, NOTCH3, PIK3CA, PIK3R1, PMS2, PHF6, NTRK1, PIK3CB, NPM1, PBRM1, PDCD1LG2, PDGFRB, PALB2, PDGFRA
Column: 41586_2025_8721_MOESM6_ESM.xlsx-Targeted_Seq_-_Genes-Unnamed_7

Genes (15): PTPN11, RET, RAC1, RAF1, RAD21, POLE, POLQ, ROS1, RB1, PTEN, PPP2R1A, RAD50, RNF43, PTCH1, RHOA
Column: 41586_2025_8721_MOESM6_ESM.xlsx-Targeted_Seq_-_Genes-Unnamed_8

Genes (15): SOCS1, SMARCB1, STAT5B, STAG2, SMARCA4, SMO, SPOP, RPL5, STAT3, SMAD4, SETBP1, SF3B1, RUNX1, SETD2, STAG1
Column: 41586_2025_8721_MOESM6_ESM.xlsx-Targeted_Seq_-_Genes-Unnamed_9

Genes (9): VHL, TSC1, TSC2, TP53, WT1, STK11, U2AF1, TGFBR2, SYK
Column: 41586_2025_8721_MOESM6_ESM.xlsx-Targeted_Seq_-_Genes-Unnamed_10

Genes (40): TGFBR2, TP53, RNF43, PALB2, FGFR2, RET, ARID1A, BRAF, KRAS, SMARCA4, AMER1, EGFR, MAP2K1, NOTCH3, FGFR3, STK11, CREBBP, KIT, APC, AR, JAK3, CDKN2A, NOTCH2, SF3B1, PDGFRA, DNMT3A, CDK12, MAP2K2, MTOR, POLE, SMAD4, DICER1, ERBB4, PBRM1, BRCA2, PIK3R1, ROS1, EP300, ATM, MAX
Column: 41586_2025_8721_MOESM6_ESM.xlsx-PDOs_-_Targeted_Seq_-_Mutation-Hugo_Symbol

Genes (375): VWA5A, INMT, STC2, GLYATL1, GZMK, UPK3B, PRG4, DNAAF1, PPP1R1A, CD2, UMOD, KLRC1, HPGDS, CCL27, PPY, ALDH1A3, DNASE1L3, CCDC39, KIT, ELF5, EDN1, FCGR3A, DPEP1, MET, RAMP2, CD68, SNTN, THAP2, PECAM1, SLC26A2, DPT, GZMA, GPC3, CFB, KLRD1, CIMIP1, CD79A, TM4SF4, TSPAN19, GYPA, DERL3, RAPGEF3, SOX17, BAMBI, LY6D, SFRP2, CD8A, PRDM1, MKI67, NCOR2, MARCO, FCN2, C1orf162, FSTL3, CA4, ADGRL4, CFAP53, CXCL2, ACTA2, ESR1, CD274, KNG1, SLC22A8, CD19, CD69, CD27, SLC26A3, GEM, KRT7, TFPI, KCNMA1, SERPINB2, CYP2F1, PDPN, SMIM24, RIDA, MS4A1, TNFRSF17, BTNL9, RBP5, GHRL, SEMA3C, MMRN2, PLIN4, STEAP4, MAMDC2, IL3RA, PTPRC, SMYD2, DST, CRISPLD2, FCN1, APOA5, PDGFRA, LGI4, CD28, PCSK2, ALAS2, CAVIN1, CYP3A4, NTN4, FGFBP1, MYBPC1, AQP2, PCP4, PLAC9, MALL, MEST, LIF, CTLA4, LILRB2, TFF2, CYP4B1, TMEM174, SNCA, TBX3, GNG11, CD14, OGN, TCF4, KRT20, HAMP, CLEC14A, HIGD1B, EDNRB, RGS16, ADH1C, MEDAG, CCR2, CD1E, CFHR3, PCNA, SST, PPARG, GYPB, SFRP4, PTN, AQP3, SCGN, VCAN, MS4A6A, IL7R, PROX1, NKG7, S100A1, MS4A2, FCER1A, STC1, RTKN2, GKN2, FCGR1A, LAG3, FXYD2, MMRN1, AR, AMY2A, ERG, MYLK, IRF8, PCOLCE, PLD4, BBOX1, AIF1, GATM, TM4SF18, CCL19, ADGRE1, CYP1A1, CDH16, CSF2RA, TCF15, CD4, AGER, VSIG4, IL33R, MLPH, GNLY, ASCL1, TAT, LPL, THY1, C5orf46, TNFRSF13B, GZMB, CD70, HPX, MEF2C, CD163, MYC, IL2RA, PLA2G7, ACE2, CD5L, ANGPT2, SRPX, TNFRSF9, BMX, GCG, GPX2, SPIB, KLK11, SPI1, BANK1, ANPEP, CXCL6, RND1, CFAP276, CXCL10, SNAI1, COCH, C7, SOX2, AQP9, LILRB4, PDCD1, CLCA1, CCL5, ADAMTS1, FHL2, TMC5, HLA-DQB2, CLEC4E, APOLD1, TCIM, SELL, APOBEC3A, CTSK, KLRB1, SELE, CFHR1, CD1C, SLC4A1, RERGL, TNC, FKBP11, SFTA2, NAT8, CLIC6, MRC1, ABCC11, CD86, PEBP4, CFTR, VWF, EGFL7, MCEMP1, THBS2, ADIPOQ, TENT5C, APCDD1, TAC1, MPEG1, CCR7, SOX18, MDM2, PVALB, ADH4, CHGA, CD247, FOXJ1, CAV1, BASP1, COXFA4L3, NPDC1, MNDA, DUSP2, LTBP2, CD3D, SPDEF, CXCL9, FBLN1, EPCAM, ADAM28, CD1A, HES4, ACKR1, CYP2A7, CNN1, FOXA1, PMP22, DIRAS3, SCGB2A1, CTSG, PLCG2, PTGDS, COL17A1, KCNK3, ACTG2, CAVIN2, SLAMF1, EHF, IGF1, TCL1A, SERPINB3, PGR, MFAP5, ASPN, ECSCR, HAVCR2, HEPACAM2, ERBB2, CLCA2, CYTIP, CXCR4, CPA3, GPR183, OPRPN, FAS, FOXP3, ARFGEF3, GATA2, GPRC5A, CENPF, FGFBP2, LGR5, MCF2L, HEMGN, PPP1R1B, BCL2L11, IGSF6, LILRA4, CD3E, AQP8, LAMP3, COL5A2, SH2D3C, C6orf118, MZB1, EGFR, CRHBP, GPC1, TREM2, TMEM100, TOP2A, GLIPR1, PDGFRB, IL1R2, CLEC10A, TIMP4, FBN1, AGR3, DMBT1, S100A12, CD93, LYVE1, SERPINB9, SLC18A2, MS4A4A, MYH11, CCNB2, AHSP, UBE2C, FGL2, GDF15, RETN, FOXI1, MLANA, TMEM52B, CD34, CD83, SNCG, LY86, HMGCS2, CSF3, CCDC78, CDK1, PRF1, ASCL3, CYP2B6, CD300E, LILRA5, CAPN8, SLAMF7, INS, DES
Column: 41586_2025_8721_MOESM9_ESM.xlsx-Human_Multi-tissue_and_Cancer-Human_Multi-Tissue_and_Cancer_panel

Genes (374): FCGR3A, TM4SF4, RETN, RTKN2, S100A12, CTLA4, SOX17, LILRB4, CXCR4, MRC1, SERPINB3, IL33R, SLC18A2, SEMA3C, SNCA, PROX1, ANGPT2, FGL2, CYTIP, KCNK3, DST, SOX2, IL3RA, CLCA1, GYPA, CFTR, GPR183, CYP2A7, FCER1A, CD4, VSIG4, UMOD, COL5A2, C1orf162, PDGFRB, KIT, CRHBP, MFAP5, PDGFRA, HPX, FSTL3, SPDEF, PRG4, TNFRSF9, CD68, MYH11, GCG, ADGRE1, GATA2, FAS, CNN1, C5orf46, FCGR1A, BCL2L11, AGR3, TIMP4, MALL, CAV1, NAT8, AIF1, ALAS2, CYP1A1, EHF, CCNB2, TBX3, RIDA, TOP2A, SELL, SLC4A1, SNTN, TAT, CXCL6, MEST, THY1, BTNL9, SFTA2, STC1, COXFA4L3, DPEP1, SCGN, DES, DMBT1, ABCC11, PLD4, ASCL3, ACTA2, APCDD1, ECSCR, HMGCS2, PPP1R1A, KLRB1, MPEG1, AQP2, CD79A, DNAAF1, ELF5, KRT7, CD247, VCAN, PRF1, ESR1, MAMDC2, CD5L, APOBEC3A, GPC3, HIGD1B, MNDA, BANK1, EDNRB, SH2D3C, PPY, MCF2L, CAVIN1, MYBPC1, CAPN8, CRISPLD2, GDF15, PTN, CXCL2, APOLD1, CDH16, TMEM52B, HAMP, INS, SLAMF1, GZMB, EDN1, MDM2, ACTG2, CLCA2, CCDC78, TSPAN19, TCIM, HEPACAM2, COL17A1, PCSK2, LGR5, BBOX1, PDCD1, LAG3, CXCL9, RGS16, MARCO, DERL3, MS4A2, GZMK, OGN, CCL5, CTSK, BMX, DIRAS3, IL7R, LILRB2, RAPGEF3, SRPX, LILRA5, STC2, SCGB2A1, TCF15, TCL1A, SMYD2, FXYD2, CD69, KLRC1, DUSP2, AMY2A, TNFRSF13B, CXCL10, PGR, PCOLCE, RBP5, PEBP4, LY86, SOX18, GPRC5A, LPL, NPDC1, FOXJ1, NKG7, CD3D, MEF2C, TREM2, CDK1, ERBB2, SFRP2, MLANA, CHGA, FOXP3, ARFGEF3, CD86, AQP9, EGFL7, CD27, CA4, CFHR1, ALDH1A3, GNLY, COCH, FOXA1, GATM, TFPI, TCF4, ACKR1, TNC, SELE, AQP3, CYP2B6, CD1C, CTSG, ADIPOQ, MMRN2, MS4A4A, LILRA4, KCNMA1, ADAMTS1, CD300E, CAVIN2, KNG1, LIF, ASCL1, IL1R2, EGFR, TAC1, TNFRSF17, ADAM28, CLEC14A, ADH4, FOXI1, PLCG2, HPGDS, ADGRL4, UBE2C, CLIC6, PLAC9, ADH1C, CSF3, KLRD1, HES4, C7, CD70, LGI4, NTN4, LAMP3, PTGDS, CD163, MYLK, CYP4B1, CCDC39, TFF2, VWA5A, GEM, KLK11, MZB1, THBS2, OPRPN, SERPINB2, GZMA, AQP8, CSF2RA, TENT5C, TMEM174, FBLN1, STEAP4, MYC, BAMBI, SLAMF7, RERGL, CCR7, PDPN, GPX2, FCN1, LYVE1, CYP2F1, CD93, GHRL, PCP4, HLA-DQB2, CD14, SLC26A3, FCN2, GLYATL1, RND1, IL2RA, PVALB, GYPB, GKN2, HAVCR2, CFB, FKBP11, CIMIP1, PPP1R1B, DNASE1L3, FBN1, MS4A6A, SLC26A2, CD8A, SNAI1, LY6D, TMC5, CD3E, MLPH, ERG, PLIN4, INMT, AHSP, CCL19, CYP3A4, FHL2, MKI67, SMIM24, CFAP53, PECAM1, SERPINB9, BASP1, C6orf118, CPA3, RAMP2, SNCG, AGER, MS4A1, FGFBP1, S100A1, CENPF, PMP22, CD1E, IGF1, CD28, MET, ACE2, CD34, CD274, PRDM1, CCL27, TM4SF18, MCEMP1, LTBP2, TMEM100, DPT, GPC1, CD83, SPIB, EPCAM, FGFBP2, SPI1, CD1A, SFRP4, THAP2, CCR2, IRF8, APOA5, GNG11, PCNA, MEDAG, ANPEP, UPK3B, SST, CLEC4E, CFHR3, IGSF6, HEMGN, VWF, MMRN1, CD19, SLC22A8, PTPRC, CLEC10A, PPARG, ASPN, GLIPR1, AR, CD2, PLA2G7, KRT20, CFAP276
Column: 41586_2025_8721_MOESM9_ESM.xlsx-Human_Multi-tissue_and_Cancer-Unnamed_1

Genes (37): RSPO1, SLC16A3, GATA6, RSPO2, S100A2, PKM, WNT7B, MMP3, WNT10B, CCN2, SERPINE1, IL6, ENO1, TGFB1, LOXL2, PGK1, PGAM1, ITGA5, WNT5A, LGR4, IL1A, PORCN, WNT5B, TAGLN, RSPO3, WNT10A, LOX, CXCL1, MIF, VEGFA, TPI1, SLC2A1, INHBA, WNT2B, NDRG1, WNT7A, LGR6
Column: 41586_2025_8721_MOESM9_ESM.xlsx-Custom-Panel-Custom_panel; 41586_2025_8721_MOESM9_ESM.xlsx-Custom-Panel-Unnamed_1

Genes (59): PCNA, NTN4, RTKN2, GPRC5A, MALL, VEGFA, S100A2, CFTR, COXFA4L3, ENO1, PPARG, ERBB2, TM4SF4, DST, IRF8, PPP1R1B, PGK1, SMIM24, VWA5A, PGAM1, CFB, GPX2, PKM, EPCAM, BCL2L11, EHF, LGR4, SMYD2, NDRG1, MLPH, FHL2, IL1R2, TFF2, SLC16A3, EDN1, FKBP11, TCIM, MCF2L, FSTL3, GATA6, GATM, COL17A1, MYC, NPDC1, CXCL1, AGR3, ADAM28, CAPN8, MDM2, MIF, TFPI, TMC5, MET, TPI1, KRT7, AQP3, SLC2A1, LIF, CXCL2
Column: 41586_2025_8721_MOESM9_ESM.xlsx-Cluster_Annotation-Unnamed_6

Genes (13): MMRN1, GCG, PCSK2, TM4SF4, INS, HEPACAM2, FXYD2, SCGB2A1, KCNMA1, CHGA, SST, SCGN, PPY
Column: 41586_2025_8721_MOESM9_ESM.xlsx-Cluster_Annotation-Unnamed_13

Genes (32): FCGR3A, AIF1, GPR183, CD163, PLA2G7, MS4A4A, KCNMA1, GLIPR1, PTPRC, CXCR4, VSIG4, IGSF6, WNT5A, HAVCR2, CD68, CD4, CD93, CD14, PMP22, CSF2RA, MRC1, MS4A6A, BASP1, PECAM1, SERPINB9, CD86, FGL2, LILRB2, TREM2, FCGR1A, C1orf162, MPEG1
Column: 41586_2025_8721_MOESM9_ESM.xlsx-Cluster_Annotation-Unnamed_27

Genes (13): CXCR4, NCOR2, BASP1, CD3E, CD8A, PECAM1, IL7R, CCL5, CD2, CYTIP, PRDM1, CD3D, PTPRC
Column: 41586_2025_8721_MOESM9_ESM.xlsx-Cluster_Annotation-Unnamed_34

Genes (8): SFRP4, KIT, VWA5A, MS4A2, SLC18A2, CPA3, IL33R, GATA2
Column: 41586_2025_8721_MOESM9_ESM.xlsx-Cluster_Annotation-Unnamed_41

Genes (35): CD93, GNG11, CD34, ERG, TCF4, CAVIN1, RAMP2, TCIM, EGFL7, PDGFRB, CLEC14A, TFPI, NPDC1, CAV1, THY1, VWF, LOXL2, PRDM1, MEF2C, ITGA5, EDNRB, MMRN2, STC1, SERPINE1, APCDD1, ECSCR, PECAM1, ADGRL4, TGFB1, ASPN, APOLD1, ANGPT2, SH2D3C, MCF2L, ADAMTS1
Column: 41586_2025_8721_MOESM9_ESM.xlsx-Cluster_Annotation-Unnamed_48

Genes (5): PTPRC, SEMA3C, SOX2, DST, PMP22
Column: 41586_2025_8721_MOESM9_ESM.xlsx-Cluster_Annotation-Unnamed_55

Genes (16): ACTG2, CRISPLD2, CAVIN1, CNN1, DES, GLIPR1, GEM, TNC, ACTA2, ITGA5, RSPO3, FSTL3, KCNMA1, MYLK, TAGLN, MYH11
Column: 41586_2025_8721_MOESM9_ESM.xlsx-Cluster_Annotation-Unnamed_62

Genes (37): LTBP2, SFRP2, ACTA2, MYLK, CCN2, TAGLN, MFAP5, SERPINE1, CNN1, COL5A2, THBS2, INMT, PDGFRB, BASP1, CRISPLD2, SFRP4, TCF4, GEM, FBN1, MEST, PDPN, INHBA, PDGFRA, VCAN, CTSK, PMP22, FBLN1, LOXL2, APCDD1, PCOLCE, SEMA3C, ASPN, LOX, ITGA5, THY1, CAVIN1, WNT5A
Column: 41586_2025_8721_MOESM9_ESM.xlsx-Cluster_Annotation-Unnamed_69

Genes (9): GATA6, S100A2, SPDEF, TFF2, SERPINB3, KRT20, LY6D, AGR3, SLC2A1
Column: 41586_2025_8721_MOESM9_ESM.xlsx-Basal-like_vs_Classical-Basal-like_vs_Classical_classification

Paper: PMC12003172
